Paper: PMC2656523
Source: Rummagene, which extracts columns of genes from supplementary tables. Genes are given as human symbols even where the study used another organism, and not in the table's order.

Column: 1471-2164-10-89.nxml--Symbol
Caption: were male sex biased, although they were not the most sex biased genes. Table **7**  The 15 most variable genes among breeds in the male gonads together with their sex z-scorePHKA1CRISP1MAP3K5LAPTM4BCASP8YBX2CCDC71PRM1Ssc.18340.1.A1_atPAQR7ALDH1A1PPM1ESPA17AQP8Ssc.11206.1.A1_at
Genes (13): LITAF, HNRNPH2, APLP2, CIBAR1, SEC22B, OPTC, MAP6, FOXF1, VIPR2, LYST, FZD4, ROCK1, PEMT

Column: 1471-2164-10-89.nxml--Gene_Probeset
Genes (13): MAP3K5, PHKA1, ALDH1A1, PRM1, AQP8, SPA17, CCDC71, PPM1E, CASP8, YBX2, CRISP1, LAPTM4B, PAQR7
